Paper: PMC4183952
Source: Rummagene, which extracts columns of genes from supplementary tables. Genes are given as human symbols even where the study used another organism, and not in the table's order.

Column: peerj-02-578-s003.docx-0-Locus_in_Homo_sapiens
Caption: avoid circularity of our argument, no gene function was used as a search term. **Table S1**  List of candidate genes involved in thermal acclimation or adaptation in different vertebrate lineagesGene descriptions for humans were obtained from RefSeq via genecards.org  Click here for additional data file
Genes (25): CD36, CETP, EDN1, EGFR, EGLN1, FABP2, FABP3, HPSE, HSF1, HSPA14, HSPA4, HSPA8, HSPB2, LEPR, LPL, MAPK1, MAPK14, MC2R, MC4R, MMRN1, MRAS, MT-ATP6, POMC, RCAN1, SOD1

Column: peerj-02-578-s003.docx-0-Locus_in_Gallus_gallus
Genes (39): ADORA1, ADORA2A, ADORA2B, ADORA3, ADRB2, AHSG, AQP3, AQP5, AQP7, CD36, CETP, EDN1, EGFR, FABP2, HPSE, HSF1, HSPA14, HSPA4, HSPA4L, HSPA8, HSPB2, LEPR, LPL, MAPK1, MAPK14, MC1R, MC2R, MC4R, MMRN1, MRAS, MT-ATP6, PLG, POMC, PSIP1, RPTOR, SERPINH1, SOD1, UCP3, UNG

Column: peerj-02-578-s003.docx-0-Locus_in_Anolis_carolinensis
Genes (27): AHSG, AQP3, CD36, CETP, EDN1, EGFR, EGLN1, FABP2, HPSE, HSF1, HSPA14, HSPA4, HSPA4L, HSPB2, LPL, MAPK1, MAPK14, MC2R, MC4R, MMRN1, MRAS, MT-ATP6, POMC, PSIP1, SERPINH1, SOD1, UCP3
